Paper: PMC11269197
Gene lists read by software from the paper's tables and supplementary files (Rummagene). Names were converted to human gene symbols, whatever the organism studied; row order is not kept.

Column: fmed-11-1420353.nxml-Table_1-Gene
Genes (7): C3, CTNNB1, SERPINE1, GAPDH, DNASE1L3, CYBC1, IRAK1
